Paper: PMC4176119
Gene lists read by software from the paper's tables and supplementary files (Rummagene). Names were converted to human gene symbols, whatever the organism studied; row order is not kept.

Column: 1476-4598-12-130-S2.xls-Table_S1-Unnamed_6
Caption: To identify possible targets of human miR-1**2**  Additional file 2: Table S1List of 315 genes down-regulated after miR-125b transfection and potential targets of the miRNA  Click here for file
Genes (238): ABAT, ABHD3, ADAM9, ADAMTS4, ADCYAP1R1, ADPRH, AFF1, AGR2, AGXT2, AKAP19, ALOX5, AMER2, AMIGO2, ANKRD29, ANKRD42, ANO1, AP1S2, AQP6, AR, ARHGEF7, ARID3B, ASB13, ATP10D, B3GLCT, BCL2L14, BMF, BORCS6, BPIFB1, BRMS1, C15orf62, C1QL2, C1RL, C1orf116, CALHM5, CAMK2A, CBX7, CD69, CD86, CDC37L1, CDKN2B, CGN, CHRNB2, CLDN8, CLEC2B, CLEC5A, CLN6, CORO2A, CPLX2, CREB1, CUX1, CXCL12, DAZAP2, DCPH1, DIS3, DSG2, DUS1L, DUSP3, DYNLT3, EAF1, EMB, ENPEP, ENTPD1, ENTPD3, EPO, EPOR, EREG, FAM114A2, FAM234B, FGF7, FMNL3, FMO2, FMO5, FPR2, FPR3, GAS7, GDPD4, GJA1, GJA3, GK5, GPC4, GPR157, GPR160, GPR39, GPR55, GRIN2A, GSK3B, HDX, HHAT, HMGA2, HNF4G, HPCAL4, HTATIP2, IFNAR2, IGDCC4, IL36RN, INTS7, IPMK, IRAK1, ITPR2, KCNK10, KCNMA1, KCNS3, KHNYN, KLF17, KLHL24, KY, LACTB, LANCL3, LCOR, LCORL, LDAH, LFNG, LIFR, LIG4, LILRA2, LIN28B, LIPA, LRRC25, LRRC32, LRRC8B, LYPD6, LYPLA2, LZTS1, M6PR, MAF, MAMDC2, MAP6, MAPK10, MCAM, MED20, MGAT3, MLYCD, MMP2, MS4A3, MSRB3, MYO7A, NAA25, NCAM2, NDFIP2, NDRG3, NEU1, NHLH1, NPL, NT5DC1, NYNRIN, OPALIN, OPHN1, P2RY8, PAEP, PCTP, PGCKA1, PGM2L1, PHKG1, PLEK, PPP3R2, PPT1, PRAMEF8, PSAPL1, PSG4, PSTPIP2, PTBP3, RAB22A, RAB3D, RAG1, RASGRF2, RBM20, RBM24, RBM7, REL, RFC5, RFX3, RFX5, RPGRIP1L, RRM2B, RSAD2, S1PR3, SCARA5, SCUBE1, SDR16C5, SEL1L, SEMA3E, SERINC3, SERP1, SERPINA5, SFXN5, SIT1, SLC10A2, SLC26A9, SLC35A4, SLC35A5, SLC39A11, SLC39A8, SLC39A9, SLC45A3, SLC68A1, SLC6A14, SLITRK6, SNX24, SPRTN, SRARP, ST18, ST6GAL1, ST7L, STEAP4, STK32B, STX1B, SWSAP1, SYDE2, TAF9B, TCN2, TFCP2L1, TINF2, TMCC2, TMEM108, TMEM177, TMEM254, TMEM50A, TMEM86A, TMLHE, TNFRSF10D, TP53INP1, TRAF1, TRIM22, TRPM3, TSPAN12, TSPYL1, UNC5C, USP2, VANGL1, VPS4B, WASF2, WDR33, XKRX, ZBTB38, ZIK1, ZNF385A, ZNF518B, ZNF831
